Paper: PMC5054137
Gene lists read by software from the paper's tables and supplementary files (Rummagene). Names were converted to human gene symbols, whatever the organism studied; row order is not kept.

Column: main.nxml--Proteins_X
Caption: the minimum confidence at which Plexin B3 and NRP2 co-occur with semaphorins is 91.67% (**Table 1**)  Prediction of functional association between SEMA5A and listed proteins using functional terms from GO database*Plexin B3NRP2Ephrin B2NETO1DSC2ITGAEITGAX
Genes (5): NRP2 DSC2 ITGAE ITGAX NETO1
